Gene lists read by software from the paper's tables and supplementary files (Rummagene). Names were converted to human gene symbols, whatever the organism studied; row order is not kept.

Genes (1230): KYNU, PCF11, IQGAP1, ZAP70, MYBL1, DSC2, TMOD1, FAT4, NEDD1, WDR81, KNTC1, RGS2, FBXO27, ADGRB1, WARS1, ABCD4, CFAP53, ZNF782, TRIP12, KDM1B, TAL1, KCNK3, TRIM8, SLC38A8, UNC93B1, PRKCA, GALNT2, ABCB11, TSLIG3B, ZNF236, CMSS1, KCNH3, TASP1, ASPN, IFNA21, DHX9, SZT2, CPNE2, ACADM, TCOF1, TSPEAR, ALPG, LAMA5, OR10H5, MED13L, ANKRD36C, HCAR2, B4GALT7, NCKAP5L, CCDC6, BPIFB1, PLK4, COL5A1, PLEKHM1, SLC27A2, PCDHB2, PSMD1, ATP2C2, SCN5A, ESRP2, PARD3, TULP2, MUL1, SLC6A9, CD36, MTTP, SACM1L, KPNB1, NOC4L, MEGF11, KLB, ZNF250, MAP1S, ETAA1, EBF4, MCM2, ANLN, FOXO3, C1R, IL12RB2, FAR2, ANXA11, JAKMIP1, SGCD, CTIF, OR13C4, KHDRBS2, INPP4A, SWT1, PPFIA1, CSNK1A1, HNRNPK, SSRP1, TACC1, RHOA, SAMD3, IGSF21, ASXL3, FHIP2B, PTPRB, SLC2A10, LRRC7, TENM4, PTPRN2, SEC23A, DEF6, TRPM7, ABCA6, NHSL3, NDST4, ZNF608, PGM1, PRR33, AGBL2, NISCH, MUC22, PDE2A, TEX10, RLN3, CHD6, EYA3, MEIS2, KMT2B, PTPRS, GRIK2, ANXA9, BRD3, GVQW3, TSPAN4, AOAH, SOX6, TBC1D5, ZFR2, ADCY7, COL6A3, RHEX, PRRC2C, GRAMD1C, CCDC83, KCNH1, EPHA7, ARAP1, PKD1L3, GFM2, YY1AP1, KIF1C, SLC9A3, NRBP1, RPGRIP1L, GLUL, FOXK2, SPATA6L, DNAH2, RPS12, CAND1, SIGLEC6, SRGAP1, DSCAML1, ZNF765, SPTSSA, KLRC3, AARS1, BIN1, ZC3H14, ST8SIA3, P3R3URF-PIK3R3, DPP4, EXOC6, EIF2AK2, CEP131, LONP1, EXD3, C1orf146, MON2, VSIG10L, KSR2, EPHX1, NUDC, ADAMTSL3, TERF1, HEATR1, MGA, FRAS1, TBC1D8, GSPT1, FSD1L, PTCH1, SPINK13, HECTD1, PPARGC1B, UBR3, MRPS15, MAN2C1, ANXA13, PHC1, ATP11A, AMFR, MAP2K7, CDH4, MYO1F, CTBP2, BMPR2, TMTC2, FAAP100, KCNMA1, AFDN, FCRL2, BEND6, MYO5A, LETMD1, KY, ADGRV1, FBXW7, H4C5, SLC22A11, TMEM243, UNK, SLC28A1, PCM1, ZNF107, DEK, MLIP, TNK2, PRKDC, ZNF510, NLRP11, CCDC18, FHIT, GPR180, AGAP1, SYNPR, NBEAL2, CHD8, TBATA, ADAM22, UBE2T, CACNA1A, RPS15, ADGRE5, CACNA1B, KIRREL3, PTPN4, HSPH1, DPY19L3, BCAS3, PPIL4, KAT6B, MACIR, C1orf159, AFM, NCOA3, SACK1G, NPNT, GAS7, F13B, MYO10, L3MBTL4, SEC24C, CHRNE, HYAL3, ANKRD44, YARS2, AGMO, INTS4, CROCC, OR13F1, ODC1, KCTD9, MINDY3, PTP4A3, ANP32B, MEF2C, STRA6, TMEM201, FBLN2, UNC5A, VENTX, MARK4, HDGFL3, UROC1, MSH2, THSD1, STAP2, EP400, TGIF1, HNRNPD, THOC1, DOCK1, PPP1R7, PPM1K, RAC3, LOXHD1, ADGRB2, GABRB2, FN1, RABL6, RORA, SIRT2, NSUN4, HNRNPUL1, MCM6, PRKAR1B, MUC6, CD47, PSMB8, HYDIN, KRTAP9-7, POGLUT1, POP1, VPS13C, NCOA2, SBF2, CPED1, REXO1, KMT5A, ZNF677, ALDOA, EHBP1L1, ABHD15, SIK2, DUOX1, SMOX, OR52E6, ADCY5, ZYG11A, CDK10, BANP, ZNF865, SUCNR1, KMT2A, EIPR1, RETSAT, ZCCHC7, ATP2A2, OBSL1, ATOSA, RYR1, MAP2, SYT16, FAM209A, COL4A1, SH3GL2, PTPRR, SF3B2, ADAMTS12, DSC3, NUP85, CCDC136, ZNF787, SRCIN1, PRR35, ACTN1, MKI67, GMCL1, KLC4, CCDC149, EPB41L1, KLHL7, ZDHHC6, RMND5B, DTNA, ZMYM4, ZSCAN5C, SLC2A12, KCNJ5, TAT, EBF3, CLEC17A, MST1R, TTLL11, GALNT16, PTPRD, ANK2, FBN1, ATP9B, ALK, KIAA1549, MYO9B, FILIP1L, IFTAP, NSUN2, EPHA4, PPFIA2, TLL1, KLF12, TCHP, CAMTA2, CACNA1E, ZNF84, SF3B3, TDRD15, CACNA1G, ZNF777, KIAA1549L, CSTF3, ERC1, GSAP, TNC, ELMOD1, TMEM223, SNX27, ARHGAP45, MYOF, MGLL, PHKG1, SLC25A40, REM2, SLC11A1, EIF4E, BPIFB6, PLEKHN1, SORL1, PPP6R1, SYT10, HIVEP1, MRC1, USP20, UNC13C, ADCY9, PDXK, ABCC5, PDE4DIP, GRID1, ZNF200, CDK6, NEB, MBD6, AGBL3, TMEM39B, MYBPH, HMCN2, KIT, RANBP10, ZNF423, COG4, HFM1, TNFRSF4, DNAJB2, FUS, SLC47A1, ATRIP, MYH7B, GBP2, NAPRT, AFAP1, ANKIB1, MAP4K5, PIEZO2, WDR93, NRXN2, WDR37, ARHGAP33, SNRPC, KLHL26, TBCK, NOL4L, ZNF142, NRAP, BRWD1, TTC27, UTP6, AKT2, LHFPL2, PSMC3IP, TMEM240, H1-2, EGR1, SLC12A2, DNAH1, PCDHGC5, EYS, BRCA2, FSIP2, ADGRE3, TGM1, PRKD1, CARMIL3, PPFIBP2, AGXT, ZMYND12, FCGR2B, RASSF2, NRXN1, ACO1, REM1, NOC2L, LRTM3, MAPK8IP1, TRUB2, SHPRH, ADNP, ENPP1, TRA2B, NEK4, RCBTB2, TDRD6, SPOP, CHKA, OSBPL6, CHD7, ZNF555, LSAMP, RPS6KA1, ANKRD17, PRKCI, RNF2, MORC3, GRIK4, KMT2D, NCAM1, GTF2E2, PLCB1, CMTR1, WDR62, POLG, YLPM1, IFT54, PSTPIP1, EDN3, KRT10, ATP5F1A, DCAF4, RAB31, GOLPH3L, SFT2D1, CPEB4, EDEM3, IGSF8, CNDP2, RB1, IL27RA, ZNF292, CAPN15, RPL31, RGS6, PLCZ1, CTNNB1, NLRP4, GLI3, TMEM106B, SOX4, SI, DUSP1, EIF3B, ZSCAN5A, SELL, PKP4, RCC1L, IARS1, POMGNT1, DPH7, VASH2, TPCN1, RAB1B, MAJIN, LCK, CADM3, LRRC72, LAMA3, GNG7, FAHD2A, MAP3K20, PTGFR, GRIN1, IPO9, EVX2, WDFY4, SARS1, METTL15, SDHAF4, LRRC27, SPAG16, FAM120A, LDLRAD3, ADAR, PSMG2, ZMAT4, USP34, CACNB2, MED13, AACS, KLHL8, ZFC3H1, TTC7B, RIMS2, PHRF1, CEP44, ADRM1, ZCCHC17, TBCC, SPIRE2, DENND2A, IRF2BPL, EPS8L2, OBSCN, TNXB, BPIFB2, NECAB2, NBPF12, ERBB4, FNDC7, PPL, MB21D2, GRSF1, ZMYND19, COPZ1, C1QTNF2, ARHGAP22, COPS9, PRKG1, ROBO2, NOTCH1, VPS13B, LPXN, ALG10, PCP4, USP3, OTOL1, PROSER1, CWF19L2, SERPINI2, TARS3, VWC2L, PACRG, EPB41L3, EXOG, ZBED8, RASA3, MYO5C, BRINP2, COL18A1, SPEN, MYBPC1, CNOT12, LRP1B, CNTNAP2, PHF10, MKLN1, PUF60, ANKRD11, CDH18, SRRM2, RASSF9, MFAP5, EPB41L2, TCERG1L, HAUS5, OLFM3, SHANK2, UBE2S, ICE2, NOL9, PXDN, SCAMP1, CORIN, SIRPB2, KCTD3, PRIMPOL, KLF7, PTPN14, PFKFB3, NOP53, SULF2, C4orf50, UBTF, COMMD3-BMI1, KCNC3, NACA, CEP350, CHSY1, SNX30, GOLM2, NCLN, PTPRM, DLK2, BACH2, BTRC, CPT1A, SEL1L3, DST, RABGAP1L, NF1, TOP2B, PRKACA, SLC38A11, GABRG2, BLTP1, ZBTB2, OXA1L, FAT1, GRHL2, MAGI2, DNAJC6, CNNM2, STK24, MMP9, PTPN23, FAM222B, NLGN1, TENM3, SLC13A1, ANO1, SNX11, ATP7B, KATNB1, R3HDML, CFAP61, OR1E2, IFT122, ORC4, PCMTD1, DNAAF9, ITPRID1, ETS2, ACAP2, DPP10, STT3A, GPATCH3, IQCK, DNAH9, CALM1, XYLB, SRBD1, ACSBG1, TRAF3, GTF2H4, MAU2, FCSK, URB1, PLEKHA4, CDC42SE2, RABEP1, DNAH14, ZFP36L2, PPP1R3D, ZBTB20, CTNNA2, ABCA12, DNAH6, TMEM127, ADD3, OVOL2, SIDT1, TM9SF3, MS4A12, CDH2, PAFAH1B1, ASPH, CLEC1B, ATRNL1, VLDLR, SCAMP4, BIRC6, TEK, EML1, LRRC36, TP53, NRCAM, ILF3, FSHR, FBN2, HERC2, SCN7A, EXT1, MRC2, PTPN21, GSDMB, ZBTB16, HES2, INTS1, IGFN1, GAN, ASIC2, RTN4IP1, HIVEP2, TSGA10, USP37, RPL3L, JAK2, RSPO4, SLC47A2, TEX52, MEP1A, PLCG1, TRAPPC9, DSG3, VPS37D, BTBD17, ARFRP1, EGLN1, FAM3C, CBARP, NLRP3, GDPD3, SLC9D1, RUNX1T1, SPMAP1, MEI4, CMPK2, PCLO, KIF5B, MAST4, AMBRA1, CHMP1A, LYRM1, MT1X, CEP76, MYBPC3, TRIM37, CIDEA, TBC1D19, HOXA1, SLC38A3, KIF21A, ATP8B4, MYO3B, CDH17, KDM7A, KLF10, ATP11B, GPC5, SAP30L, INKA1, SEPTIN1, TSC2, MAN1B1, MXD1, AMMECR1L, BMS1, MAPKAPK3, SHLD1, ITGAX, SRP68, SLC26A9, COPG1, ASNS, ABTB2, UBXN7, STARD9, PHLDA2, C2CD5, TUBA1B, TNFAIP8, C6orf89, OXSM, SETD3, THNSL2, AFG3L2, CEP97, SMARCC2, KIF1A, GRID2IP, SCIN, GAK, DNAJB12, DPY19L2, FTO, CZIB, ZNF132, STK10, TLE2, CDKL2, NTRK2, CEP295NL, PPM1D, TYRO3, VWA5B2, TBC1D2, SLX4, ATP8A1, TMEM184C, MRPS12, MAP1B, TFAP4, ACTN3, MAP4K4, OR2G6, PPP1R26, COL1A1, FAM162B, GPR161, LACTBL1, EGF, CLNK, AGAP3, BAP1, SYNE1, DDX52, CFAP74, CFAP58, UPF1, TNFSF18, PRMT9, ABHD12, MUC5B, ZNF407, MED12L, OTOG, PPP4R3B, MAZ, NLRP7, ENDOV, GJC3, CSMD1, BCL2L2-PABPN1, HS3ST5, N4BP1, HBS1L, ROBO1, MSLN, SFXN1, MYEF2, FAM178B, DPYSL4, CACNA1C, ZNF527, PPP2R3A, CDC14B, SEPTIN12, PKD1, ZNF483, C9orf85, VPS13A, ITGB4, FRMPD2, TM2D2, MAGEL2, ACAD10, SURF2, SORCS3, POU3F3, RTN3, TMEM132D, SCAF8, KRT78, CENPX, MYBL2, IGSF9B, CPS1, NSL1, CCDC24, MRTFB, FAM171A2, FOXB1, NBEAL1, ADAMTS2, PAFAH1B3, P4HA2, CNTNAP1, LRP2, MAP3K13, RPH3AL, CNIH1, DGKH, TPPP, ENPP2, TNRC18, UBASH3B, CANT1, RGS20, FBXW5, PTPRA, COL6A1, RAI1, MAST2, USP42, CITED2, CBL, ABCA13, ERICH3, AHNAK2, CCDC85A, HSD17B6, FRY, PRR5L, PGAP1, PPP1R16A, PPP4R1, CPLX1, HECTD4, MADD, TCF4, BLTP2, SNRK, PMP22, FANK1, BHLHE22, PGAP4, PDE6H, MTMR9, GIPC1, MGAT5, DLG4, ATXN1L, CLIP3, H3-3A, AK9, PCP4L1, ADAM12, TEAD4, PKHD1, FAT3, KLHL32, DCHS1, PCGF6, ZNF577, G3BP2, ZNF800, SLC18A3, CNTN6, BCL7A, LRWD1, EZH1, OR2H1, TINAG, NHERF4, CPAP, PXN, CMTM3, SETD5, STRN, CCDC63, FASTK, CDIN1, CDH23, SEMA4C, ABCA3, SEMA3A, RAD50, PURA, RAD17, PLA2G4C, PTGFRN, GRIA2, RBMS1, IFIH1, GRM5, PKP1, TARBP1, HERC1, LITAF, SORT1, RUNDC1, TP73, PAWR, DCTD, TTF1, SPATA31F3, TMEM175, CREB5, LMO4, HNRNPR, SNRNP200, ICE1, IL24, TTN, ZNF652, DAAM2, TSLIG3A, NMD3, COL12A1, AP5S1, ALS2, ALPP, SNTG1, POLN, TRIB3, NRBP2, ST6GALNAC1, SOX9, FBXO28, PRKN, LAMA4, PAK6, RNF40, AQP7, PPP2R1A, WASHC2C, MX2, C5orf22, POLR1A, KCNQ5, PRKD3, NYAP2, NEK11, SLC35A5, CCKBR, RNH1, APBB2, NAT10, ULK3, STK35, SPG11, ZNF687, XPO1, GRIN2D, SLC17A4, NBEA, RNF130, RAD21L1, RBM25, ITPR1, BYSL, EIF5A, MAEA, RHOBTB2, SGCZ, C8orf74, ATP13A3, SECISBP2L, CAPN8, PTCHD4, KDM5B, WWC2, HDAC9, RAB3A, ENGASE, SYNE2, GDF11, UNC5B, FZR1, MYBBP1A, BPIFB4, HCN4, SUSD5, DUSP4, CDK19, PTGER1, MROH1, SNX29, ATP2A3, PTK2, ZNF397, C5, PATJ, NCAPD3, AKAP12, MICU3, SHISA9, ASCL5, NSUN7, TMEM107, WASHC4, USP36, VWCE, HOXD8, CAAP1, TNFAIP3, TRPM6, CCDC89, KPTN, TSHZ3, ABCG1, ANAPC4, RIMS1, DIXDC1, ARID5A, FBH1, TAF5L, ADAMTS18, KLKB1, INPP4B, HAPLN3, OTUD4, PTPN7, FABP5, OPN5, SETD4, CYLD, DNAJC7, GLE1, PGBDF, GGA3, SYTL3, NUDT8, AHCTF1, CDC42BPB, PIGQ, EML4, ZNF438, PHC2, COL4A4, NCBP1, EYA2, TCF25, NUDCD2, CLDN11, ADCY8, CAVIN3, COA1, RUSC1, PDE6A, CLCN7, COL27A1, RXFP2, ZNF48, ARL13B, OPA1, NANS, WDFY3, CYP27B1, MIB2, BMAL1, KBTBD12, LRRC8A, SMC3, SEC14L5, DACH1, CCDC66, STK32C, ST7, NCAPH, URB2, GRM2, POU2AF1, MGAT1, TNPO2, RUNDC3A, PARD3B, MTSS2, SUCLA2, KCNC2, UBE2E2, SHOC1, TET2, QRICH2, GRM6, DNAH3, ADAMTS10, FBXO21
Column: media-1.xlsx-Table_S2_De_novo_recurrence-Table_S2_De_novo_cohort-level_recurrence

Genes (1229): EPHA7, ABCA13, TSHZ3, HNRNPK, PKD1L3, SF3B3, RPS15, GFM2, ODC1, ILF3, PTPN7, RSPO4, CLEC1B, AKAP12, USP3, CAPN15, COL4A1, KCNC2, PPFIBP2, IGSF21, ACSBG1, TCOF1, ROBO2, ARHGAP45, RHOA, URB1, GRIN1, EPS8L2, PTPRD, RANBP10, TDRD15, MMP9, EGLN1, GRM6, KMT2A, SBF2, DNAAF9, PDE6A, PTPRM, GSAP, KNTC1, MIB2, SLC28A1, CANT1, PTPRS, HYDIN, ZMYND19, SHOC1, TCERG1L, MED13L, ABHD12, FAM209A, ACAP2, POLR1A, VPS13B, MYBBP1A, GRAMD1C, MYEF2, RBMS1, VSIG10L, ADRM1, HES2, EXD3, MAU2, IFTAP, PTK2, KCNH1, SMARCC2, PCF11, MAEA, SNRPC, RUNDC1, ARAP1, TTC7B, SPINK13, NOL9, AGAP3, PLK4, TRPM7, VPS13C, KMT2D, CPAP, ZYG11A, RTN4IP1, IGFN1, MYH7B, ZMYM4, AFAP1, PRKD1, AMMECR1L, SEC14L5, RPGRIP1L, FBXO21, EYA2, DOCK1, TCF4, BPIFB1, MTSS2, CAND1, TP53, OTOG, DNAJB2, YY1AP1, MYBPC1, EML4, NLGN1, EZH1, ADAMTS2, ZCCHC7, MUC22, KCTD9, DST, CTNNB1, UNC5A, DDX52, CREB5, PPP4R1, ENGASE, COPG1, MX2, ABHD15, RBM25, PTPRB, SOX9, BCAS3, COL6A1, NCOA2, BLTP1, CTNNA2, LOXHD1, PPL, MRPS15, PURA, ABCA6, HCAR2, MICU3, POLN, SEPTIN1, SIRT2, PPM1K, NEK4, ATP11B, OR13F1, NEB, JAKMIP1, APBB2, UPF1, OSBPL6, GRID1, MADD, PRKDC, TP73, CCDC24, CFAP61, KHDRBS2, LRRC8A, PCM1, ZNF423, WDR62, ITGB4, MAP2K7, TAT, DACH1, KLF7, CEP44, STAP2, STK10, FAM222B, CHD7, PLCG1, SPATA6L, BPIFB4, SORCS3, HAPLN3, FHIT, ITGAX, TNK2, SCAMP4, USP20, ICE1, ASIC2, CHRNE, UBE2T, TMEM106B, FBN1, FUS, ATRIP, ABCG1, SYT10, NLRP3, EIF5A, FAT1, PPARGC1B, PDE4DIP, PXN, PROSER1, PRR5L, ABCA3, JAK2, KIRREL3, WDR93, AACS, L3MBTL4, ABCC5, COL12A1, TM2D2, KCNJ5, CWF19L2, SOX6, SNX11, EDEM3, NOC4L, ETS2, SYNPR, NBEA, SACM1L, CALM1, PPP2R1A, NAPRT, GPATCH3, PAFAH1B1, NOL4L, MEF2C, TTC27, NBEAL2, FSD1L, GLE1, FILIP1L, BCL7A, PLEKHA4, KLRC3, PXDN, SI, NOTCH1, LITAF, LRRC36, FAM120A, TBCC, ASXL3, RMND5B, TGIF1, KLF12, ZBTB16, CLEC17A, C4orf50, ASCL5, TASP1, EPB41L3, TRAF3, EP400, GPR161, MON2, TRIB3, B4GALT7, ALS2, H1-2, NUDC, ITPRID1, PRKCA, ZSCAN5A, TSC2, OR52E6, UBE2E2, TMEM127, AP5S1, SLC9D1, SMC3, TACC1, LDLRAD3, DPY19L2, USP42, PLEKHM1, TERF1, PRKCI, RNF40, SLC2A12, CENPX, PTPN21, TTLL11, SCN7A, HNRNPUL1, AFG3L2, DHX9, ST8SIA3, PPFIA1, ZNF577, FAT3, ABCA12, CCDC85A, ST6GALNAC1, ZNF200, AQP7, WDR37, CPNE2, PDE6H, EPB41L1, SETD4, RNF2, ZBED8, CAPN8, SUCLA2, LRWD1, HSD17B6, MEGF11, ZNF84, FOXB1, ZNF250, KLB, MEIS2, HECTD4, FABP5, LONP1, MLIP, ST7, STRN, RCBTB2, HMCN2, PLCZ1, OXA1L, TENM4, TRA2B, SCAF8, IRF2BPL, MINDY3, SLC27A2, IFNA21, BLTP2, ROBO1, MAP4K4, COL18A1, FASTK, NUDT8, ULK3, THSD1, ARFRP1, PCGF6, SLC26A9, DPP4, CD36, CPT1A, RXFP2, INKA1, SPTSSA, ADAMTSL3, RASA3, IARS1, ANKRD17, DSC3, PPP1R16A, SPOP, QRICH2, CPEB4, ANKRD44, NACA, P4HA2, ATP13A3, ETAA1, BRINP2, PTGER1, DEF6, ADAMTS18, CLDN11, TNC, BRCA2, XPO1, ANXA9, GRM5, GTF2H4, CDH4, ATP11A, NANS, GNG7, ADAMTS12, CMSS1, CSNK1A1, MED13, GGA3, BPIFB6, CD47, MS4A12, MAN2C1, DGKH, POU3F3, PTP4A3, SETD3, PPP1R26, FHIP2B, AHNAK2, CNTNAP1, TEAD4, ACO1, DTNA, UBXN7, FOXK2, TSLIG3B, RPS12, ALDOA, TMEM184C, ITPR1, TBC1D19, CSMD1, AARS1, FBXW7, KLHL8, EXT1, RGS6, TLL1, NBPF12, TULP2, CAAP1, RAC3, OXSM, FSHR, SRGAP1, INPP4A, GAK, SLC25A40, ZNF555, PACRG, THOC1, ANAPC4, MT1X, GDF11, PPM1D, SLC6A9, PRR33, FNDC7, KCNC3, RETSAT, FRMPD2, COG4, IQCK, CAMTA2, MXD1, RORA, POU2AF1, SNTG1, EDN3, ANK2, OR1E2, MGLL, BTBD17, TGM1, MB21D2, KLKB1, RPH3AL, SIK2, MAPK8IP1, SEMA4C, CNNM2, TARS3, ABTB2, METTL15, MCM6, CCDC66, R3HDML, KMT2B, TBC1D5, TCHP, MROH1, SPG11, ZNF527, ZNF865, COL1A1, KLF10, GABRB2, NLRP11, PTCH1, CADM3, GOLPH3L, AK9, MAN1B1, SURF2, TRUB2, LRRC72, RLN3, FTO, SF3B2, ARHGAP33, BTRC, NUP85, SYT16, LRRC27, PCP4L1, FOXO3, GDPD3, GRIA2, CAVIN3, PUF60, ADCY7, BYSL, HDAC9, SLX4, BIRC6, SNX27, FBN2, ANP32B, ADAM12, TRAPPC9, CPS1, SORL1, MEP1A, NLRP7, GTF2E2, CCDC149, CCDC89, CCDC63, PTPN14, TSGA10, FAM162B, MGA, SHLD1, ADNP, SH3GL2, CDH23, DPP10, ADAM22, UBE2S, PCLO, GRIN2D, C5, UBTF, CNIH1, PKP1, NEDD1, MUL1, COPZ1, STK24, CCDC136, TEX10, FBXW5, ZFP36L2, PTGFRN, GAN, EYS, ZFR2, IFT122, ADAR, KRT78, NYAP2, OBSCN, SEMA3A, PFKFB3, ERBB4, RPS6KA1, LRP1B, ANXA11, MRC2, ACTN1, LAMA4, NAT10, EPHA4, SECISBP2L, CPED1, LYRM1, TMEM132D, PGAP4, RIMS2, MYO5A, PTCHD4, ENPP2, SFXN1, STARD9, RCC1L, PRMT9, NBEAL1, CDH17, KDM5B, FCRL2, ADGRE5, PGAP1, DLK2, MYO3B, MARK4, MAPKAPK3, YLPM1, TCF25, CMTR1, NECAB2, BCL2L2-PABPN1, ADGRV1, KCNQ5, MGAT5, DNAJC7, CDK6, KPNB1, MAST2, CCKBR, PRKN, KATNB1, PPP2R3A, VLDLR, FAM3C, MKI67, AFM, IFT54, CDH18, NDST4, GIPC1, PHF10, TYRO3, NPNT, CEP295NL, DNAH6, FANK1, SAMD3, TAF5L, SWT1, RHOBTB2, VWCE, ENPP1, SIRPB2, ABCB11, FSIP2, TOP2B, TMEM107, GLUL, DNAH2, PHC2, CHSY1, MORC3, SLC38A8, IL12RB2, MAST4, LSAMP, ZC3H14, PPIL4, CITED2, GSPT1, CEP97, CIDEA, CACNA1B, ANKIB1, GPC5, MED12L, MKLN1, GALNT2, ATP9B, KCNMA1, HSPH1, FRY, EBF4, CCDC18, AGAP1, COL27A1, ACTN3, NCBP1, HS3ST5, MAGI2, IPO9, FBXO28, C1QTNF2, MEI4, GAS7, ZNF236, C2CD5, INTS4, COL4A4, SLC38A11, RNH1, CROCC, MSLN, FRAS1, ZNF292, STK35, HECTD1, MAP3K13, COL5A1, NUDCD2, WDFY4, NCAM1, TMEM175, ACAD10, TRPM6, GRM2, N4BP1, TBC1D8, FAM171A2, DSC2, UNC5B, ADCY8, POLG, SLC13A1, POP1, MYOF, ZNF800, TENM3, CPLX1, OPA1, HEATR1, TDRD6, PTPRA, TNFRSF4, TNXB, RGS20, HOXA1, SETD5, AGXT, NLRP4, CNOT12, CFAP53, CNDP2, PRR35, KLHL32, ATP8A1, SYNE2, KBTBD12, VWA5B2, CCDC6, ATP2C2, SLC17A4, G3BP2, THNSL2, GRHL2, HYAL3, DUOX1, LETMD1, C1orf159, HNRNPR, BRD3, CBARP, AGBL3, FCGR2B, FN1, BACH2, SRP68, GSDMB, ATP8B4, SELL, STK32C, WASHC4, PTGFR, ATP7B, PCP4, HFM1, CZIB, NSL1, PAFAH1B3, PKP4, KMT5A, BMPR2, SDHAF4, ATP5F1A, ZNF677, BAP1, MCM2, MAZ, SLC9A3, IFIH1, LRTM3, LACTBL1, PRKAR1B, KCNK3, ATOSA, SPATA31F3, OVOL2, SLC22A11, SEL1L3, OR13C4, POGLUT1, ZBTB20, TNRC18, SHANK2, PPP1R3D, SPAG16, EPHX1, ZNF687, OTOL1, RIMS1, TPPP, PCDHGC5, CMTM3, TBC1D2, TUBA1B, NRAP, KAT6B, LHFPL2, DSCAML1, UBR3, NF1, SEC24C, TSLIG3A, ZNF132, NSUN4, FBH1, TBATA, ALPP, KRTAP9-7, MYO5C, GPR180, SOX4, HOXD8, ASNS, NMD3, ACADM, EGF, IL24, ICE2, CHD8, PPP1R7, KDM7A, NRXN1, CEP76, OPN5, AHCTF1, DAAM2, SACK1G, DUSP4, SPEN, GRIK4, WWC2, SRCIN1, TFAP4, SMOX, NOP53, BRWD1, KPTN, MYBL2, ZMYND12, SCIN, BPIFB2, PSMC3IP, EGR1, PCDHB2, DSG3, CACNA1E, RPL3L, MAP3K20, CEP350, CLCN7, ADD3, IQGAP1, ADGRE3, ANLN, EBF3, AGMO, SRBD1, RNF130, HERC1, TPCN1, REXO1, ATXN1L, DNAJC6, ZNF397, DNAJB12, PHRF1, GMCL1, SNRK, TEX52, HAUS5, USP37, HNRNPD, OTUD4, TM9SF3, MAGEL2, CSTF3, PRIMPOL, KLC4, SAP30L, KIF1C, KIF5B, CDH2, CTIF, MYBPH, REM2, TRIM37, AKT2, MYBPC3, PLCB1, BIN1, HBS1L, NCKAP5L, MTMR9, PTPRR, ZNF782, TNFSF18, ZNF608, NRCAM, PSMB8, PSTPIP1, PPP6R1, H4C5, LPXN, RAD50, RUNDC3A, ASPH, NOC2L, DIXDC1, ASPN, LRRC7, TMTC2, FAHD2A, ANKRD11, NCOA3, PKD1, TSPEAR, SNX29, SLC18A3, MAJIN, CNTN6, WDFY3, ADAMTS10, LAMA5, SLC47A1, YARS2, ZFC3H1, IGSF9B, REM1, IL27RA, DNAH9, CDC42SE2, OR2H1, LMO4, MSH2, HDGFL3, NRXN2, OLFM3, ZNF483, PRKG1, GBP2, EYA3, RAI1, DPH7, KRT10, AOAH, PDE2A, NHERF4, KLHL7, NSUN2, STT3A, CTBP2, PTPN23, ADCY9, HCN4, SEPTIN12, KCNH3, GJC3, ZNF777, LCK, MST1R, MYO1F, HIVEP2, MTTP, CHKA, GRSF1, COA1, ZSCAN5C, ZNF787, HERC2, CDIN1, CDC42BPB, MYBL1, SGCZ, MFAP5, TNFAIP8, OR2G6, RAB31, CMPK2, C9orf85, C1R, CDKL2, PTPN4, MRPS12, ZNF107, VPS37D, UTP6, SGCD, CDK10, RABL6, KYNU, COPS9, BMS1, FAT4, NTRK2, PATJ, RPL31, ZNF438, CFAP74, BEND6, URB2, ZNF407, SEC23A, CYLD, DCHS1, RGS2, RYR1, EVX2, NRBP2, USP36, DPY19L3, VASH2, TNPO2, PHKG1, LRP2, RHEX, DNAH14, ATP2A3, CHMP1A, CBL, MUC6, CEP131, ENDOV, ZNF48, TINAG, PPP4R3B, SCAMP1, SYTL3, KY, PCMTD1, ADGRB2, SRRM2, TTF1, NRBP1, SERPINI2, CACNA1G, ZDHHC6, ZBTB2, RUSC1, COMMD3-BMI1, MGAT1, SYNE1, AFDN, XYLB, SLC35A5, PAWR, PIEZO2, CACNA1C, RABEP1, RASSF2, MYO10, GALNT16, KDM1B, CDK19, SNRNP200, DENND2A, PPFIA2, MAP1B, PARD3B, SLC11A1, EML1, FAM178B, RAB1B, PHLDA2, KCTD3, RAB3A, PGM1, CCDC83, ORC4, UROC1, ZAP70, MRTFB, ANKRD36C, PSMG2, SPIRE2, ADCY5, ESRP2, ZMAT4, RABGAP1L, INPP4B, EIF4E, MACIR, SUCNR1, GLI3, MBD6, CDC14B, ABCD4, ALPG, NISCH, PKHD1, CYP27B1, EXOG, WASHC2C, SNX30, SHPRH, ZNF142, VPS13A, TTN, AMBRA1, RUNX1T1, PSMD1, PLA2G4C, VWC2L, AGBL2, SLC12A2, ELMOD1, H3-3A, SSRP1, UNC13C, ARL13B, PHC1, USP34, P3R3URF-PIK3R3, C6orf89, NHSL3, TLE2, FAAP100, MAP1S, STRA6, FAR2, GRIK2, ARHGAP22, EPB41L2, KIF1A, ZNF765, C1orf146, DUSP1, GABRG2, HIVEP1, ATP2A2, TMEM39B, ALG10, BHLHE22, WARS1, NEK11, PLEKHN1, MYO9B, MAP4K5, ADGRB1, PARD3, PRKD3, TRIP12, ZCCHC17, DNAH1, CLIP3, MUC5B, C8orf74, SLC47A2, LAMA3, FCSK, SLC2A10, TARBP1, DNAH3, ANO1, ZNF652, PDXK, IGSF8, SCN5A, PGBDF, RASSF9, MAP2, CHD6, UBASH3B, CNTNAP2, SIDT1, NCLN, DPYSL4, TMEM243, NCAPD3, TBCK, KIAA1549L, MRC1, RAD21L1, ZNF510, KIT, UNK, TMEM201, CLNK, NSUN7, GOLM2, FBLN2, DEK, TEK, TMEM223, BANP, SPMAP1, CARMIL3, ERC1, SFT2D1, SARS1, PRKACA, KIF21A, FZR1, EXOC6, RB1, RAD17, SULF2, POMGNT1, OBSL1, EIF3B, DCTD, OR10H5, C5orf22, DCAF4, EHBP1L1, SLC38A3, EIF2AK2, SZT2, SORT1, PMP22, AMFR, PIGQ, TRIM8, VENTX, TAL1, ALK, WDR81, NCAPH, TMEM240, RTN3, ERICH3, ARID5A, CFAP58, PRRC2C, TET2, COL6A3, GVQW3, EIPR1, UNC93B1, SHISA9, KIAA1549, SIGLEC6, CACNA1A, TNFAIP3, INTS1, ATRNL1, TMOD1, KLHL26, FBXO27, CACNB2, KSR2, CORIN, GRID2IP, ANXA13, F13B, DLG4, TSPAN4, BMAL1, PTPRN2, SUSD5
Column: media-1.xlsx-Table_S2_De_novo_recurrence-Unnamed_1

Genes (556): ATXN2, TRAP1, ABCA8, SCFD2, GFPT2, DNAH8, CYP4F2, SLC26A1, ZBP1, RHBDL2, TLL2, LRPPRC, LRMDA, WDR19, RNF19A, PADI2, SH3D19, DNAH1, KIAA0586, CIMIP2B, ZNF804A, TEKT4, NME6, PYGM, IL20RB, SNTG1, TBX4, ADGRL1, GAD1, IZUMO1, GRB14, ADAMTS13, L3HYPDH, PDE3A, ITGA4, ACIN1, AHNAK, ZNF652, RNF213, PDHX, PLEKHH2, SEPTIN10, P4HA3, TERB2, ASPH, PAPLN, EEF1AKMT4-ECE2, TRAPPC9, MAMDC4, TNS4, PTPRQ, CAPN1, AHI1, TGM7, RAPGEF4, PLEC, PNLIPRP1, MPDZ, TARBP1, NPHP4, TTC27, ABHD12, RABEP2, SYT8, SYNE1, TANC2, DGKD, PTPRN2, CELSR3, CARMIL2, CILP, EMC1, SRRM1, MFHAS1, FAT1, CDH23, MBD5, NGFR, CSMD1, CCDC9B, COX20, SLC25A48, ZDHHC20, CEP290, ACADM, MYO1A, MMP20, ENTREP1, ZBTB7C, GNL2, SPEG, NTHL1, OTOF, CAMTA1, CAMSAP1, CLIC5, ITGA2, MEX3D, NID2, SKOR1, PCLO, ASTN1, INSYN2B, CYB5B, PITRM1, NECTIN4, SLC44A2, NPM3, VPS35L, RASGRF2, MUC4, AAAS, ZC3H18, DDX10, ECPAS, DDX51, MYO15A, MIA2, CCDC191, SLC6A7, AKAP9, PUSL1, SYNM, NUP205, SPTB, FAM171B, COL17A1, NVL, ANKRD27, ABCA6, CYP3A4, TAF1C, MROH2A, C2CD4D, GPA33, CACNA1H, ARHGAP10, GDF11, PIEZO2, RRBP1, ANKLE2, CAD, CACNA1E, LPCAT4, SLC13A3, TSC2, ANK1, ATG4D, KIN, HSPG2, PCDH9, ADAMTS16, PARVA, CHRNA1, FBRSL1, TENT4B, ZFAT, SPTBN4, PPARGC1B, CRISPLD2, SPIDR, HJV, PRKCD, STK10, ZRANB3, MOGAT2, NRXN3, MLPH, BRWD1, POLR1C, MIPEP, PRDX3, CACNA1B, AXIN1, CRB1, KY, PIGN, MYO1E, FBXW5, UST, MYO7A, MAP1B, SLC12A3, KRT74, TMTC2, SH2D3C, SLMAP, EPHA5, SARM1, MCMBP, MACF1, FAT4, MORF4L1, STAB1, ADGRF4, PNPT1, POLQ, TOX2, KANK2, ASXL3, COL1A2, EOMES, SIN3A, DST, SEMA3A, SLF2, KAT6A, STK11IP, CPA5, IQCB1, ZDHHC11, NIBAN2, PLCE1, DLGAP4, ANKFY1, GABRB3, AMPH, PEX1, HTT, FRAS1, BSN, OSGEP, FLRT1, ANKS1B, CTTNBP2, TONSL, AP1G2, YPEL3, MED11, GALNT16, KIF20B, TLN2, ARHGEF18, SNTG2, NEUROG3, USP24, LRRC32, EXPH5, NCAM1, PAH, ZNF608, RIMBP2, RPA1, NUP188, CNGB1, ADGRV1, OR6B1, GPATCH1, FAM170B, ADARB1, BRD10, SHROOM3, SLC9A9, C4orf54, DPF3, MSL2, MAN2C1, DKK3, PCNX3, GAR1, NEB, NDUFAF8, ADGRF3, NRG2, CNTNAP2, DNAH5, BLTP2, MAPK9, LIG1, APOB, CUEDC2, MPV17, PTPN13, ANO2, HECTD4, AKAP8L, ACSL1, RHOJ, CCDC88A, KIAA2012, ULK1, MAGI2, URB1, NAA35, KIAA0319L, TRPM4, RNF207, CELSR2, NALCN, UNC13C, DPH5, ITPR3, COL1A1, NCAPD3, CNTN3, LARS1, POLR3B, CHD3, KAZN, PKHD1L1, DPH6, NPHS1, KALRN, NPLOC4, RBM28, RIMS2, EHMT1, LRIG2, TAF4B, WIZ, CFAP43, ADCK1, ADAMTS4, MACC1, IPPK, USP34, AMOTL2, XRCC5, CFAP54, TRPC4AP, LCP2, TNRC6A, VTI1A, CATSPERG, DNAJC10, SLC6A13, SYTL3, STX12, FBXL15, CNGA3, ADAM15, DNAH11, BFSP1, RP1L1, RUNX2, GSDMC, UNC45A, FGR, SREBF1, CEP85, TP53BP2, TAP1, ORC3, TAF1L, SUSD4, IGSF6, CRNN, USO1, DDX55, VPS37A, OBSCN, PKMYT1, ARMC8, CHPF2, OXNAD1, CAPN9, LMF1, GOT1L1, FARP2, RIN3, EPHA3, TRIP11, TARS1, MYO3B, CC2D1A, PLEKHG7, DNAH7, PGRMC2, VPS11, ADAMTSL1, DNAH14, H6PD, PLCB2, COL12A1, CHL1, WDR97, THRB, KIF1B, CHID1, NOX3, CFTR, ESYT3, ANKRD50, GPBP1, SPIRE2, ARHGAP26, FHOD3, OSBPL8, VPS50, CTDSP1, TBC1D17, MYO9B, FAT3, UVRAG, RFC4, NBAS, TTN, YBX3, MYOZ1, PCNX1, PCNT, IARS2, DNAH17, DTNB, ASAH2, TRIM14, EEFSEC, CREB3L2, HGSNAT, OPN4, RCE1, NFATC2, ANK3, CORO1A, DLC1, MRAP2, POLL, DNAH9, TTC6, USP54, FHAD1, COL6A2, PARP14, SCN4A, SACK1H, ATP7B, PUM1, CEP350, DNAH2, FLNC, SARDH, SUCLG1, FMN1, CAMK2G, CDK5RAP1, TECPR1, ALS2CL, HMCN2, HDAC4, ZNF341, LAMA1, PRKCI, TDRD12, SFRP4, POU2AF3, ZNF212, MRPL33, FZD1, ARAP2, HOXD10, ANKAR, VWA5A, LAMA5, JARID2, GPR155, TELO2, TAS1R3, PIK3C2B, SRPRB, COBL, AGAP2, CDK12, PLEKHH1, TBC1D14, YTHDC2, BRSK2, N4BP2, GALNT17, SPTBN2, ERCC3, TG, GABRR2, EEA1, NAB1, KDM2B, TMEM132A, SVEP1, AKAP13, EPPK1, RNLS, HEATR9, HADHA, ADGRA3, BPIFB2, ZFHX2, CEACAM16, APPL2, VPS45, ADD3, ERCC4, NOS1, CATSPERT, GLYR1, MON2, NUP160, PEX12, LRP2, ARHGEF17, USH2A, MDN1, MLLT1, OTUD4, GRIN3B, APBB2, MRE11, CHSY3, UBR4, S1PR2, METTL21A, TRIT1, QTRT2, PDE8B, QNG1, CCDC81, PEX6, IGSF9B, NEBL, HMCN1, UGGT2, MFSD12, RNF103, MYH4, STON2, SLC5A10, CCT5, CEP128, RANBP10, KIF16B, CDHR2, ATP6V0E2, FCSK, CDKAL1, SHLD1, MORN1, DAG1, ZNF513, LRWD1, NUP210, CCRL2, ROBO2, MEIS3, ECM2, CYP4F3, PHYH, SETD2, CBFA2T3, MORC1, CFAP46, MAP3K1, GPR17, PSD3, BHLHA15, DZIP1, FBH1, DMRT3, PLEKHG1
Column: media-1.xlsx-Table_S3_Comphet_individuals-Unnamed_1; media-1.xlsx-Table_S3_Comphet_individuals-Unnamed_2

Genes (176): PGM1, NCOA2, PDE2A, LAMA4, PDE6H, CACNA1B, GRM7, ATP1A3, MTOR, RAF1, ABCC5, GRIA4, IKBKG, POMP, HCN4, VLDLR, SMO, MAP2K2, NARS1, MME, GGA3, MAP2K1, NFKB2, PLA2G6, GPC5, SERPINA10, ALPK1, IL6ST, NCAM1, NECTIN4, EED, TRAF3, JAK2, RIMS2, RAB5B, GABRA3, AUTS2, TUBB2A, KIF5B, TRIM37, PPP4R3B, ATXN1L, BRAF, DLL4, GNAO1, LMNA, PSEN1, MEF2C, PTPN4, DAGLA, PLCB1, PTGFR, LAMA1, BAP1, COPB2, HADHA, PSMD12, NOTCH1, KIT, DOT1L, EP300, RARS2, NOD2, HCFC1, P4HA3, KMT2A, CACNA1A, NF1, GRIN2A, COL5A2, LAMA5, DPH5, TBL1XR1, COL2A1, EHMT1, PAPSS1, NR2F2, MPO, NTRK2, RHOBTB2, DDC, RXFP2, PTCH1, GRK5, ARID1B, CAMK2B, GLUL, PIK3CA, TNC, VARS2, F5, RNF2, SPOP, ACOX1, RHOA, SIRT2, AXIN2, ANKLE2, TUBB4B, KRAS, COL4A1, DMD, PRKCI, TCF7, TGFB1, RPS6KA3, GTF2H4, CDH2, ALK, XRN1, CFTR, DARS2, PTPN11, COL6A3, SPTBN1, CREBBP, JAG1, RPS6KA1, MAP2K7, COL1A1, STIM1, IFT172, ABCD1, ASXL1, FOXG1, DNM1, GNB2, NSD2, GRIN2B, NBAS, KMT2C, PSMB8, COPZ1, SMARCC2, SERPINA1, WARS2, WNT1, CBL, HERC1, PPP2R1A, IRAK4, BTRC, DPH1, CLTC, GATAD2B, MGA, ANAPC4, STXBP1, RINT1, PPP2R3A, SARS2, MPV17, DUOX1, CNTNAP1, FBN1, ITPR1, TP53, CACNA1C, GNAS, PPP3CA, SPTBN2, SAP30L, CREB3L2, SCN2A, BMPR2, VARS1, ADCY5, DCP1A, PSMD1, PDGFB, CACNA1D, B4GALT7, CACNA1G, RYR1, TUBB4A, TG
Column: media-1.xlsx-Table_S4_Enriched_Pathways-Unnamed_5; media-1.xlsx-Table_S4_Enriched_Pathways-Unnamed_6

Genes (10): LRPPRC, MYO18B, CLCN1, CEP164, AHR, PNPT1, LTBP4, DYSF, PRG4, OTOGL
Column: NIHPP2024.02.13.580158v1-supplement-2.pdf-0-gene

Paper: PMC10888768
